Paper: PMC3947312
Gene lists read by software from the paper's tables and supplementary files (Rummagene). Names were converted to human gene symbols, whatever the organism studied; row order is not kept.

Column: v1.xml-Table_1-Symbol
Genes (10): LIF, ANPEP, POU5F1, THY1, RUNX2, KAT2B, BDNF, ABCB1, VEGFA, CSF2
